Paper: PMC6588346
Source: Rummagene, which extracts columns of genes from supplementary tables. Genes are given as human symbols even where the study used another organism, and not in the table's order.

Column: elife-46595-fig6-data1.xlsx-Sheet1-Unnamed_1
Caption: with affinity-purified FLAG-ATF6 treated with ER stress and Ceapin-A5 or Ceapin-A7 are listed in **Figure 6—source data 1**  Excel spreadsheet showing all the proteins identified with affinity-purified FLAG-ATF6 treated with ER stress and Ceapin-A5 or Ceapin-A7
Genes (1255): PIGM NUCLEOLIN CLTA ATP5F1A RAC1 SRRT MRPL11 LAMTOR2 DDX20 LSM14A AKAP8L AIFM1 NUP54 TMEM131 RFC4 PLK1 ZC3H18 KLHL22 EIF4G1 RHOG DNAJA3 MYH10 MRPS26 PTBP1 EFTUD2 PDIA3 CLPTM1L KCMF1 FASTKD2 FARP1 PRKRA BANF1 ATP6V0A1 USP10 SNRPA SCFD1 PDLIM5 KARS1 BCL11A SRSF9 CBX3 RPS15A DNAJC16 TFCP2 DYNC1H1 ZMPSTE24 TWNK PSMA5 HADHA RDX RPL26 MED17 APC EEF2 CPSF1 H2BC26 COPA DDB1 ANAPC7 HSPA5 MGA DEAF1 XPO1 PSMD14 EIF3F SLC25A13 FARSB RPL31 ACTA1 SMAD3 TCERG1 U2AF1 FKBP8 RPS14 CHPF2 TIMM44 BTAF1 OXSR1 OS9 SGPL1 SEC11A CUX1 HOXA11 DYNC2H1 TMUB1 SYNE2 TXNDC5 ESYT1 RPL7A HSPA1L ATXN10 KRT13 LMX1B PWP1 PPP1CA SDF4 CANX PRDX2 TRRAP ADNP EIF4A1 SARM1 RPLP2 DBN1 PPP2R1B BAZ1A HOOK3 DHX15 ATP6V1A TRAP1 MCM3 SMARCC2 FLOT1 RPL3 RCC2 TPM2 EIF3I COPS4 NEURL4 LUC7L2 TRIM41 PARP1 PIGH CCT2 BANP EMD TBCA MATR3 ACIN1 NCAPD2 PLOD3 FARP2 SRPK1 DDX52 MOCS3 CFL1 UBP1 NAP1L1 FBXO6 YIF1B RPS4Y1 SYNCRIP CDC7 RPS11 LSG1 TRIM13 FASTKD5 UPF1 CNP UBA2 WDR6 PSMA4 SLC25A1 PSMD6 RPL12 PCMT1 CNOT9 DOCK7 CCT6A SCCPDH COPZ1 SNRPB2 IGF2BP2 DNAJA1 FANCI ATP5F1B ANXA5 PTCD3 SREBF1 GPD2 NOM1 DNAJC10 HNRNPH1 UBR4 ECH1 PHB1 TWF1 EHD4 CSNK2A2 COPS5 RPL36AL FLII RPL9 MDH2 GTF3C2 AGPAT1 LMNB1 NCAPH KRT8 SAFB DDRGK1 CHD7 LBR CHD4 LIN7C PON2 TPM3 DSP PSMC3 TFRC POLR1C BAG2 RPA2 GNAI3 FAR2 UCK2 RPL13A TTK RPAP3 EIF2B2 ATP2B1 VRK3 CTNNA1 CSNK2A1 NOP56 NONO HOXD11 HMOX1 PSMC2 ATP1A3 CABIN1 FAR1 RANGAP1 GIT1 TBC1D4 MYL12B RPA1 HLA-A UBA1 NR2F1 ZFHX3 ATF6 NSF PABPC1 FASN TUFM YWHAB PSMA8 ACTG1 KRT10 DDOST DERL2 PHB2 SKP1 NACC1 PPP2R1A HOXA13 MARCKS TLN1 GPS1 HAUS5 RAB3GAP2 UTP20 PSMB7 TMEM43 BRI3BP SRP72 STX7 PFKFB3 ATP12A ANXA2 DNM1L YBX3 RPN2 SGTA SAR1B PSMA1 IGF2BP3 PRKAR1A RRM2 TMTC3 SMARCA4 AMFR BAG5 ZBTB1 IQGAP3 TIMM21 RCN1 ARIH1 DNM2 ECI2 HLA-DQB1 SERPINH1 COPS8 VKORC1 COPG2 SPATA31F1 GTF3C3 COPE GNAI2 CUL4B YWHAE DDX19B SPART HNRNPD WFS1 MYL12A TUBA1A NUP93 ABCF2 ANXA7 KRT9 TGM3 NELFE LMAN2 TBX3 MAGED2 LMO7 PSMA3 LRPPRC RPL13 RAB3D SCD NOB1 SPTBN1 HNRNPF EIF2S3 PPP2R2A TBCC KRT16 HSP90B1 RAB1A SIGMAR1 ILF2 TARS2 PKP2 TUBA1C EIF3L PCBP2 USP16 VIM NFXL1 UMPS XBP1 SKI PEX6 PFDN4 IDH3B SCO2 ORC5 ISL2 NAP1L4 SARS2 PGD AHSA1 PA2G4 TRABD PIN1 MED13 ARFGAP1 CAPZA2 YWHAG RPS9 RPL10A SCAMP3 BAK1 HK2 PSMD12 MYO1B MAD2L1 EIF2B4 CKAP2 RPL18A CCT3 COPG1 RAB18 XPOT PRMT5 MYBBP1A PPIA ZC3HAV1 COLGALT1 STRAP FARSA DHX9 SSBP4 RAB6A POLR2H PCBP1 CLPX COA7 IPO9 BNIP1 DHX57 KRT77 FEN1 CBFB VPS13C AHSG NFYC BAIAP2L1 SPAG9 VDAC2 PPM1B PAICS GPC4 LRBA ATAD3A ATAD1 HSPA1B RPS10 PDE3B PHGDH NUP133 KRT15 UBAC2 PSMD8 TUBB4B CSE1L PDCD6IP LONP1 RPS8 THRAP3 RAB2B DDX39B HSPA2 MACF1 SRPRA RPA3 RANBP2 SAR1A SMPD4 POLE4 EIF3A MRE11 UFL1 FKBP4 UBN1 NEMP1 HOXA5 DNAJB2 UBE2Z RBM10 CTNND1 SH3GLB2 MARCKSL1 TUBB6 CAD PTK7 ASCC3 DNAJA2 PUM1 PSMC4 TRA2B DDX24 ZMYM4 AFG3L2 PROX2 RBBP7 MAP7D1 DNAJB11 CNOT1 TYK2 EMC2 TCP1 SNRPF MTCH1 MAGT1 COPB2 CDK11B CLTC ATP13A1 CDK2 TBX2 GTPBP8 C1QBP GTF2B EIF3H ABCE1 RPS28 GTF2I MED14 HLTF CCT7 ALDOA CALR MECP2 GNL3L SF3B3 TFAM PSMB5 PLIN3 HNRNPR EIF4A3 SYVN1 EEF1A1 PRKDC MED25 SAAL1 HLA-C TRMT2A CAPZB UGDH EIF3B MTHFR AP3B1 KRT6A EIF2B5 OCIAD1 HRNR TUBA1B TPM4 API5 NCAPG MDH1 CDK4 ABCD3 GLG1 SLIRP DDX54 RPS3 CKAP5 LIMA1 CCDC167 COP1 ASPM SRC NCAPH2 MYO1C RPL8 MCM5 HEATR1 MLF2 DHCR7 ARFIP1 ITGB1 DERL1 RPL4 TNPO1 DGKE SCYL2 YES1 TIMM17B PDIA4 HSP90AA1 RPS7 COG4 CHD1 SUN1 DDX21 TRIM28 ZKSCAN8 PRRC2C MTHFD1 GEMIN8 TTF2 STOM MTREX ESYT2 ENO1 RRP1 RARS1 GRAMD1A BAG6 XPO5 GBF1 ZSWIM8 PPIB RPS25 TXN DDX39A DCTN1 LGALS3BP DYM WASF2 RHOA RPL7 YWHAH CNBP SNRNP70 SF3B1 HNRNPA2B1 PIK3R4 SSBP1 MTX1 PEX26 SRSF10 LEMD2 PDAP1 FBXO45 KRT6B AP2A2 PRPF19 TP53 HOXC11 SLC25A3 SLC25A15 MRPS28 HSPA9 RAC2 ANKHD1 HLA-DPB1 FERMT2 LUC7L IFIT5 HNRNPK POM121 PABPC4 SND1 PSMC1 RBMX CAP1 TMPO SF3B2 COQ8A HNRNPH3 HAX1 LETM1 OSBPL8 AP1M1 ATP6V1B2 GIGYF2 MAP7D3 RRBP1 DRG1 THEM6 KHSRP TACC1 ECD NIPSNAP2 CHMP4B RPL23 EXOSC10 EXOC3 KCTD3 HACD3 SLC2A1 HELLS HMGCR CHCHD3 HADHB UBE2K MYL6B PNPLA6 RBM25 ACTR1A PSMD3 DNAJB6 AHCYL1 RPSA MYH11 NUP107 STT3A EIF4G3 ARID1A MED4 POLRMT ALDH3A2 NUP205 KPNA6 LPCAT4 SRSF6 VDAC3 ERLEC1 RPS27A BCOR POLR2B NOP53 BEND3 CHERP CIAO2B RUVBL2 TMED9 RPS26 ANO10 MTA2 RRAS2 MED16 SNRPD2 ILF3 NPM1 IPO7 TAF9B GOLGB1 ATP5F1C H4C1 GLYR1 PFDN6 RPN1 CAND1 XRN2 KTN1 IPO8 MAP2K7 SEC61A1 ECHDC1 H2AX MYO6 POLR2C RPL27A H1-3 MYL6 CHP1 RPS17 EIF3M HNRNPH2 TAF6L UNC45A NFAT5 GTF3C1 RAP1B CDK1 GEMIN4 TRIM21 SEC22B SRSF1 LEMD3 SMARCB1 STK38 MOV10 TUBB2B SLC16A1 RBBP4 HDAC1 VCP MYC FLNA KRT18 PSMB2 MON2 AP2M1 PLD3 RBM4 RAB5C TBC1D15 LPCAT1 MED23 HNRNPAB COX15 EMC8 HSPA1A ADRM1 NUMA1 TRIP11 LCP1 TRAFD1 ZC3H11A RPS16 APMAP DNAJC13 RPS4X TIAL1 PSMD1 KRT6C GDI2 CCT8 RPS5 GRB2 DCD SNRPE GLUD1 CHMP1A ATP1A1 PLEC LIG3 HSPA8 BSG CDC23 LUC7L3 DHX36 CSNK2B RPS13 PRPF8 SACS SSBP3 HNRNPUL1 TUBB2A TOP2A SIRT1 LAMC1 FANCD2 IGF2R DNAJC3 HNRNPM LDHA KRT14 STOML2 TFAP2A PPM1G YKT6 DCAF1 FMR1 RUVBL1 SLC27A4 SEC16A DYNC1I2 RNF2 CCPG1 RPL28 RAB7A ACTL6A HSD17B4 SMC4 TMOD3 SHKBP1 ARCN1 HDLBP SRPRB TELO2 CSTF2T TIMM50 PNPT1 LRRC40 EPPK1 NUP155 USP11 BUB3 KRT17 PEX1 RPS20 RAD50 RBMXL1 CHMP2A UBC TRIP13 MRPL43 JUP PDCD2L SNRNP200 HNRNPL PTPN1 ANKRD13A RNH1 AGRN HLA-B NME2 RPS18 EXOC4 YTHDC2 CEP290 IRAK1 SMC1A HOXA10 HMBOX1 GCC1 PCM1 CTSZ FUBP3 NRP1 GET4 HSP90AB1 YY1 BCLAF1 FXR1 NGLY1 ANKLE2 FXR2 MRPS34 DNAJC11 RAB11B DDX3X SRRM2 KRT78 USP9X DRAP1 IGF2BP1 DIS3 GTF2IRD1 WTAP PEBP1 DDX17 ATF6B RFC3 PTMA AFG2B EDC4 MED12 SUN2 STUB1 INF2 BRAT1 SMC3 RPS2 MMS19 MYH9 ERLIN2 SLC1A5 KPNA2 RFC5 JPH1 CPVL ANKRD17 CUTA DNAJB1 WRNIP1 RPL11 RAD18 ZNF207 MFN2 NMT2 IDH3A SPTAN1 IRS4 RIOK2 VPS51 CLNS1A PRKCSH UBE2M DR1 SMARCAL1 UBB DDX1 SLC25A33 ARPC4 ACTB PSMA6 PSMD4 PPP6C TUBB1 GNAS TARS1 UBE2NL HYOU1 RHEB RTCB LSR PDS5A ARHGEF2 TFE3 RPL15 MACO1 RPL22 NCAPD3 ZRANB2 RPL35A SLC25A5 RPL10 SHOC2 PLAA BCAP31 NDUFS3 STAU1 SF3B4 HNRNPDL AP1B1 CHD1L PGAM5 RFC2 MED15 SRPK2 KIF22 MRTO4 MYO9B RRP12 LARS1 MCM6 RBM39 PFDN2 CXADR SET EVI5L PSME3 TCF7L2 RPL6 TIMM23 HSPD1 ARHGAP1 SDC1 CKB NOMO1 SMC2 RPL17 PSMA7 AHCY TUBB SRSF4 SREBF2 ATP6V0D1 VAMP3 HSPA4L SPTLC1 NUDC HNRNPA1 UFD1 EPRS1 GNA11 UBXN8 SH3GLB1 HNRNPU ST7 EMC6 NDUFA13 RUNX3 YARS1 AUP1 IPO5 YME1L1 GPC6 TRIP12 ATP5F1D UQCRC2 NMT1 TMEM131L OAT FOS BYSL PRDX6 TMX1 BZW2 USO1 ATAD3C CALU POLR2E GTF3C4 LONP2 RPS19 PFKL CCT4 MRPS2 DDX50 CKAP4 PSMC5 PKM L3MBTL2 SAP18 ZW10 GCN1 RFC1 HNRNPA3 PNO1 DSC1 MDN1 PAM16 HIRA ZCCHC3 HERC2 YWHAQ CLASP2 SLC25A11 PKN2 EIF3K SRP68 HDAC2 HOXD13 SMARCAD1 DCAF7 FKBP3 RTN4 RUNX1 XRCC6 DARS1 GAPDH DCAKD DSG1 GANAB KRT19 CALM1 NTPCR VCL KPNB1 DLD RPL26L1 ATAD3B HSPA4 TUBB3 NUBP2 CNOT8 KRT1 PNN HNRNPC SRSF8 RAB14 STT3B TOP3A HSPH1 YBX1 COPB1 CAPZA1 MCAT B3GALT6 RCN2 FBL MYH14 UBA5 LYAR SFPQ MCM2 FHL2 RIF1 RPS6 EIF3C HK1 NUP210 RLIM LAMB1 MCM4 H2BC12 INTS1 TMED2 PSMB4 NKRF TUBB4A BID TRUB1 GATAD2A ALDH18A1 RPL30 EEF1G MSN UTRN FAM120A ACSL3 GRSF1 TIMELESS FLOT2 WASHC4 PRKAA1 PFKP EMC1 MBD3 KRT5 PSMD11 SNRNP40 IMPDH2 CCT5 FDFT1 IMMT MCM7 PGK1 ARFGEF2 MRPL21 DDX5 LARP1 SSR4 KRT2 PAK4 EIF4B RAB13 SLFN11 AAAS AGK SUCLA2 PSMB1 FUBP1 PRDX1 LDHB DDX46 ACLY DNAJC30 DIABLO MRPS31 SLC30A9 ACAD11 PSMD2 ATP6AP2 MSH2 PRPF6 PDCD10 HAUS6 KIF5B DDX6 CTSD PUF60 TMED10 JRKL LAS1L PAWR SATB2 STK38L KEAP1 RMDN3 ABHD12 CTNNB1 HNRNPA0 NCAPG2 VPS4A IPO4 TSPYL1 EBNA1BP2 CEP170 RPS3A PSMB6 PIGU FAF2 KIF11 EIF3D DHCR24 KDM2B RPL5 HSD17B12 PI4KA CTDNEP1 SCRIB PSMA2 RACK1 DNAJB12 CDK5RAP3 ZFP42 KPNA3 RPL14 ERLIN1 RPL24 PLOD1 EPB41L2 MRPS22 CIP2A RBM14 ZFHX4 TUBG1 UBN2 CDC5L RPL18 RPL21 SRSF5 WDR18 TFEB HUWE1 XRCC5 SEL1L ADAR PSMD13 RPL19 CLPB PMVK ELAVL1 CLUH EZR PSMC6 MZT2B TMEM33 ZBED4 DHX30 MYO5A SF3B6 GPC1 EIF4H SQSTM1 MYL9 TBL2 P4HB LRRC59 RPL36 YWHAZ CCDC124 SMARCA5 ANKRD52 ATP2A2 CNOT3 RAI14 MLH1 VDAC1 U2AF2 PCNA STMN1 PDIA6 NDE1 OBSL1 ZNF106 KAT2A NUP153 GTF3C5 LMNB2 SEC63 LMNA SUPV3L1
